Paper: PMC7137254
Source: Rummagene, which extracts columns of genes from supplementary tables. Genes are given as human symbols even where the study used another organism, and not in the table's order.

Column: 13071_2020_Article_4050.nxml--Wild-type
Caption: We sequenced the almost full-length pvhap2 gene (nt **1**)  Mutations and corresponding amino acid substitutions in the pvhap2 geneThailand (n = 41)GATGGGAAGTACAGGCAAGACGAGTTGTGCTTAAACACGGCCTCCAAAGGCCGACCCGCA
Genes (11): CGA DOCK11 GCA GGCT GLS GLYAT GUCY2C MPG SFXN1 TGM2 TSHZ1
